Gene lists read by software from the paper's tables and supplementary files (Rummagene). Names were converted to human gene symbols, whatever the organism studied; row order is not kept.

Genes (854): AACS AASS ABCB7 ABCD4 ABI2 ABR ABRAXAS1 ABTB1 ACADVL ACAT1 ACIN1 ACLY ACP1 ACTL6A ADAR ADD3 ADGRL2 ADGRL3 ADSS1 AFF1 AFG2A AFMID AFTPH AGAP3 AGPS AHCTF1 AIF1L AKAP1 AKAP10 AKAP11 AKT2 ALG3 ALKBH2 ALPL AMOT ANGEL2 ANKRD10 ANKRD12 AP3B1 AP3D1 AP3S1 APEX1 API5 APLP2 ARF5 ARHGAP11A ARHGAP5 ARID3B ARK2N ARL13B ARL6IP1 ARMCX3 ARRDC3 ASMTL ASPH ATF6B ATIC ATP11C ATP2B1 ATP8B2 ATP9B ATXN2L ATXN7L2 ATXN7L3 AUTS2 AXIN2 BAG6 BAZ2A BBS1 BCAS4 BCKDHA BCL7B BCLAF1 BKGD BLM BORA BPTF BRD7 BRD8 BRD9 BRSK2 BRWD3 C15orf40 C2orf81 C9orf78 CABIN1 CALCOCO2 CALM1 CALU CAPN7 CAPRIN1 CAPRIN2 CARNMT1 CASTOR1 CCAR1 CCAR2 CCDC186 CCDC25 CCDC28A CCDC50 CCDC74B CCNG1 CCNL1 CCNT2 CCSER2 CD276 CD47 CDC27 CDC40 CDK19 CEBPZ CELF1 CENPC CENPE CENPO CEP164 CEP43 CEP70 CEP85L CHAF1B CHCHD2 CHD1 CHD4 CHD6 CHD9 CHEK1 CHERP CHRNA10 CIAPIN1 CIRSR CKAP2 CLASRP CLCN2 CLIP1 CLSTN1 CMTM3 CNOT1 CNOT10 CNOT7 CNRIP1 CNTLN CNTNAP3B COL4A5 COL4A6 CPNE1 CPS1 CPSF1 CPSF6 CPT1B CREBRF CSNK1D CSNK2A1 CSPP1 CTDP1 CTDSPL CTSC CWC22 CWC27 CWF19L2 CXXC1 CYTH1 CYTH2 DCAF16 DCAF17 DCTN1 DDX11 DDX17 DDX5 DDX59 DENND4A DENND4B DFFA DHRSX DHX30 DHX34 DICER1 DIDO1 DIP2A DLL1 DLST DMWD DMXL1 DNAAF4 DNAJB14 DNAJC2 DNAJC21 DNAJC27 DNASE1 DNMT3A DOCK7 DPH2 DPM2 DPPA2 DRAM2 DYNLT1 ECHDC3 ECT2 EDRF1 EEF1B2 EFEMP1 EFL1 EIF1 EIF1AX EIF2A EIF2AK4 EIF2D EIF3L EIF3M EIF4G1 EIF4G2 ELOVL5 ELOVL6 ELP4 ELP6 EMP3 EPB41 EPB41L2 EPB41L5 EPHA4 ESCO1 ETAA1 EXOC4 EXOSC9 EXTL2 FADS2 FAM117A FAM120AOS FAM13A FAM220A FAM227A FAM32A FAM76A FAM76B FANCA FANCG FARP1 FASTK FAXDC2 FBXO38 FGD4 FGFR1 FHL1 FHOD1 FILIP1 FKBP10 FLNA FLT4 FNDC3B FNTA FTH1 FUBP1 FUS FXR1 FZD9 GAD1 GANAB GART GATAD1 GCC2 GGA3 GID4 GINS2 GIT2 GLS GMCL1 GMCL2 GMEB2 GMPR2 GMPS GNL2 GNL3 GNRH1 GORAB GORASP2 GPALPP1 GPATCH11 GPBP1 GPBP1L1 GPR149 GPS2 GRK3 GSE1 GSTCD GTSE1 HACL1 HAUS8 HBP1 HDAC3 HDAC6 HEXA HGS HMGN2 HNRNPD HNRNPH1 HNRNPUL1 HNRNPUL2 HS3ST3B1 HSP90AA1 HSP90AB1 HSPH1 HYCC2 HYOU1 ICE1 IFT140 IGDCC3 IGF1R IK IKZF5 ILF3 IMPDH2 INIP INO80 INO80E INSR INTS11 INTS8 IPO5 IPO7 IRF2 ITCH IVD IWS1 JADE1 JMJD1C JMY KAT2A KCNH1 KCTD3 KDM2A KDM5B KDM6B KHDRBS1 KIAA1549 KIF13A KIF18A KIF1B KIF2A KIZ KLC1 KLHDC10 KMT2E KNOP1 KPNB1 KRABD4 KRIT1 LARP1B LARP7 LARS1 LARS2 LATS1 LENG8 LIAS LIN28A LLGL1 LMAN1 LMBR1 LNX2 LRIG2 LRP8 LRPPRC LRRC75A LRRFIP1 LTN1 LUZP1 LYRM1 MAGED4B MAGI1 MAML1 MAMLD1 MAP2K1 MAP3K1 MAP3K2 MAP3K4 MAPKAPK2 MARK3 MATR3 MBD1 MBD2 MBD4 MBTD1 MCAM MCCC1 MDK MDM4 MED11 MED28 MEF2A METTL16 METTL17 MFAP2 MGAT5 MID1 MIOS MLST8 MMACHC MMD MMS19 MOB3C MORC3 MPHOSPH10 MRNIP MRPL3 MRPL4 MRPL58 MRPL9 MRPS2 MSH3 MSI2 MSL2 MTCH1 MTRF1L MVD MYPOP NAA16 NADK NAP1L1 NAPRT NBEAL2 NBPF12 NBR1 NCBP1 NCKAP5 NCOA1 NCOR1 NDUFAF6 NDUFS1 NEU3 NF1 NFATC3 NFKB2 NFRKB NFX1 NIN NINL NKTR NOA1 NOB1 NPIPB11 NPM1 NR1I3 NR2C1 NRDC NSFL1C NSL1 NSUN2 NT5C2 NT5C3A NTN1 NUCB2 NUDCD2 NUMB NUP42 NUP54 NUP98 NXN OCLN OSBPL1A OTUD7B OTULIN PABPC3 PABPC4 PABPN1 PAFAH1B1 PAPOLA PARD3 PCBP4 PCM1 PCMTD2 PCYOX1 PCYOX1L PDCD11 PDCD4 PDCD7 PDE6B PDE6G PDHA1 PDLIM4 PDPK1 PDS5A PDXK PFAS PGS1 PHACTR4 PHC1 PHF1 PHF3 PHTF2 PIBF1 PIEZO1 PIGL PIK3C2A PINLYP PIP4P1 PLA2G6 PLAT PLAUR PLCB2 PLEKHA8 PLEKHG6 PLEKHH1 PLPP5 PLXNA3 PMM1 PMM2 PMPCB PMS1 PNISR PNPT1 PODXL POLG POLH POLI POLR2C POM121C POPDC1 PPHLN1 PPIG PPOX PPP1R12C PPP1R13L PPP1R3B PPP2R2D PPP2R5C PPP4R2 PPP6R3 PPT2 PREP PROB1 PRP4K PRPF18 PRPF38A PRPF39 PRTG PSIP1 PSMD2 PSMD6 PSMG4 PTBP3 PTK2 PTPN12 PTPN18 PTPRF PTPRK PTPRZ1 PUM3 PURG PWWP2A PYROXD2 QPCTL R3HDM1 RAB24 RAB7A RABL2A RAD21 RAD50 RAI14 RALBP1 RANBP2 RANBP3 RASA2 RB1CC1 RBBP8 RBL2 RBM33 RBM39 RBMX2 RBPJ RC3H2 RCE1 RCOR1 RECQL5 RETREG3 REV1 REXO2 REXO4 RFNG RGS12 RIC1 RIC3 RIOK1 RIPK1 RIPOR2 RLF RNF167 RNF220 RNF7 RNPS1 ROBO1 RPAP2 RPL10 RPL10A RPL13A RPL17 RPL30 RPL35A RPL37A RPL4 RPL5 RPS4X RPS6KB1 RPSA2 RSBN1L RSF1 RSRC2 RTL4 RWDD3 RYK SAFB SCFD1 SCLT1 SCRIB SCX SCYL2 SDAD1 SEC11A SEC24B SECISBP2 SELENOH SELENON SEMA4G SENP5 SENP6 SERBP1 SERPINI1 SET SETD3 SETD5 SF1 SF3B1 SF3B2 SGO1 SH2B1 SH3YL1 SHC1 SHKBP1 SHROOM3 SIKE1 SIMC1 SLC25A15 SLC25A37 SLC2A12 SLC30A6 SLC4A7 SLC52A2 SLC6A16 SLC6A6 SLC71A2 SLC75A1 SLTM SMARCA4 SMC6 SMG8 SMN1 SMPD4 SNAPC1 SND1 SNIP1 SNRNP200 SNRNP48 SNX6 SOCS7 SORBS2 SORBS3 SOS1 SP3 SP4 SPATA25 SPINDOC SPOUT1 SPSB3 SREK1 SRGAP1 SRGAP2 SRGAP2C SSB STAG2 STAT3 STAT5A STIL STIM2 STIP1 STK26 STK32C STRIP1 STXBP3 SUCO SUPT16H SUPT3H SUPT6H SUPV3L1 SYNRG TAF15 TAF1L TAF2 TAF5 TAGLN TAL2 TANC2 TANK TAX1BP1 TBC1D17 TBC1D9B TBCE TCEA1 TCERG1 TEAD3 TENM3 TEX261 TFAP4 TFDP1 TFPI TFRC TGDS TGFBRAP1 THOC2 THUMPD1 TIA1 TIAL1 TIAM1 TIAM2 TIMM44 TLE4 TLK2 TM2D1 TM2D2 TMEM131 TMEM94 TMF1 TNFAIP8 TNFSF4 TNPO1 TNRC18 TP53BP2 TP53I11 TPM1 TPR TRABD2A TRIM65 TRIP12 TRIP6 TRO TSC1 TTC21B TTC7A TTYH1 TUT4 TVP23B TXNDC11 TYK2 TYW3 U2AF2 UBAC2 UBC UBE2A UBE2M UBE2V1 UBN1 UBOX5 UCHL1 UHRF2 UIMC1 UPF3B USP11 USP40 USP46 UTP25 UTRN VAMP3 VEZF1 VIM VPS26B VPS54 VRK3 VXN WAC WAPL WDR48 WDR54 WDR82 WDR88 XPO6 XRN1 XTBD1 YAE1 YJU2B YWHAZ ZBED5 ZBTB16 ZBTB20 ZBTB35 ZBTB44 ZC3H11A ZC3H13 ZC3H18 ZCCHC10 ZCCHC14 ZCWPW1 ZDHHC14 ZFP3 ZFP36L1 ZFP37 ZFP62 ZFTRAF1 ZKSCAN1 ZMYM4 ZNF101 ZNF132 ZNF148 ZNF211 ZNF219 ZNF256 ZNF264 ZNF266 ZNF277 ZNF285 ZNF317 ZNF337 ZNF33A ZNF445 ZNF451 ZNF461 ZNF471 ZNF496 ZNF507 ZNF513 ZNF529 ZNF547 ZNF549 ZNF557 ZNF563 ZNF567 ZNF570 ZNF577 ZNF594 ZNF595 ZNF598 ZNF614 ZNF665 ZNF677 ZNF680 ZNF704 ZNF71 ZNF724 ZNF736 ZNF738 ZNF800 ZNF816 ZNF862 ZNF888 ZNHIT6 ZSCAN20 ZSWIM6 ZSWIM8 ZZZ3
Column: NIHMS927122-supplement-3.xlsx-M99_sym_csv-Unnamed_2

Genes (738): ABAT ABCD3 ABHD16A ABHD3 ABHD6 ABT1 ACHE ACOX3 ACSL1 ACSS2 ACTG1 ACTR10 ACTR1A ADAM15 ADAP1 ADK ADORA1 AGPAT2 AGRN AIP AK6 ALDH5A1 ALDH9A1 AMZ2 ANAPC10 ANXA7 AP1S2 APBB1 APEH APLP1 APOM APP APTX ARFIP2 ARHGDIG ARL2BP ARL4A ARL6 ARL6IP4 ARL6IP5 ARL8A ARMC5 ARMCX1 ARMCX6 ARPC1B ASAH1 ASB13 ATAD1 ATG12 ATP13A2 ATP1B3 ATP5F1D ATP5F1E ATP5MC1 ATP5MJ ATP5MK ATP5PD ATP5PF ATP6AP1 ATP6AP2 ATP6V0B ATP6V0C ATP6V0D1 ATP6V1F ATP6V1G1 ATP6V1H AURKAIP1 B2M B4GALT3 B4GAT1 B9D1 BABAM2 BAD BAG1 BAX BCHE BCKDK BCL2L1 BEGAIN BEX3 BEX4 BFAR BLOC1S1 BLVRA BNIP2 BOLA2-SMG1P6 BRINP2 BROX BSCL2 BUD31 C15orf40 C1orf53 C6orf52 CA11 CA2 CABLES1 CADM4 CALY CAMK2N2 CAPN15 CAPS2 CARD19 CARS1 CCDC106 CCDC124 CCDC127 CCDC90B CCNL1 CD320 CD63 CD70 CD81 CD99L2 CDC16 CDC37 CDC42 CDC42SE2 CDH20 CDKN1A CENPW CEP63 CERK CERS5 CFAP36 CHID1 CHMP4A CHN1 CHPF CHST1 CHURC1 CIAO2B CIAPIN1 CIC CIZ1 CLASP2 CLIP2 CLMB CLPP CLSPN CLTA CLTB CLU CMC2 CMPK1 CNDP2 CNIH3 CNRIP1 CNTN1 COA8 COMMD3 COPE COPS6 COPS9 COQ9 COX6C CPE CPEB1 CPT1C CREB3 CRIP2 CRTAP CRYL1 CST3 CSTB CTDNEP1 CTNS CTR9 CTSA CUTA CUTC CYB5R1 CYCS CYGB CYSTM1 DAD1 DAZAP2 DCAF11 DCTD DCTN1 DCXR DDRGK1 DENND10 DENND2B DEXI DGKB DGKH DHRS1 DIABLO DKK3 DMAC2L DNAJB5 DNLZ DNMT1 DPY30 DUSP15 DYNC1I2 DYNLT1 DYRK4 E2F5 ECEL1 EDEM2 EDF1 EED EEF1A2 EEF1D EEF2KMT EHD1 EI24 EIF1 EIF1B EIF2B2 EIF4G2 EIF6 ELOB ELOC EMC7 EMD EN2 ENO1 ENO2 EPHA5 ERH ERP29 ESRRA ETFA ETFB EVA1A F12 FAIM2 FAM131A FAM241B FAM3A FAM89A FAM89B FASTK FBXO32 FBXO38 FBXO9 FBXW5 FEZ1 FH FIBP FIP1L1 FIS1 FTH1 G0S2 GABARAPL2 GADD45A GAP43 GAPDH GBA1 GBE1 GDAP1L1 GDE1 GDF1 GDPD5 GEMIN7 GET1 GGCX GHITM GLB1 GLRX GNG11 GPAA1 GPATCH4 GPM6B GPR137B GPS1 GPS2 GPX4 GRB2 GRINA GRSF1 GSTA4 GSX2 GUCY1A2 GUK1 HAGH HAX1 HDAC11 HERPUD1 HIGD1A HIKESHI HKDC1 HM13 HNRNPD HOPX HPS1 HRK HS3ST1 HS3ST6 HTRA1 IDH3A IDNK IFI27L1 IFI27L2 IFT20 IGFL2 IGSF22 IGSF8 IL10RB INPP5K IRX6 ISOC2 ITGB1BP1 JKAMP JTB KCTD21 KIF1A KIFAP3 KLHL20 KMT5C KRTCAP2 LAMA4 LAMTOR1 LAMTOR2 LAMTOR4 LANCL2 LBH LCMT1 LGALS3 LIMD2 LIN37 LINS1 LIPT2 LMBRD1 LPGAT1 LRFN4 LRRC73 LSM7 LYSMD2 MAEA MAGED4B MAL MANEAL MAP2K2 MAP3K13 MAP4 MAPK8IP2 MAPKAP1 MAPRE3 MAPT MARK3 MATR3 MCHR1 MCRIP2 MDH2 MDM2 MDP1 ME1 MEIS3 METRNL METTL26 MFF MFSD2A MGST3 MICOS10 MIF MLF1 MLST8 MMAB MPC2 MPP2 MPPE1 MPV17 MPZL3 MRAS MRPL21 MRPL43 MRPL46 MRPL55 MRPS11 MRPS12 MRPS28 MRS2 MSRB2 MTCH2 MTMR2 MVB12A MYL6 MYL6B MZT2B NAA10 NACA NAP1L4 NAP1L5 NAXE NCAM2 NCAPH2 NCOA4 NCS1 NDFIP1 NDN NDUFA11 NDUFB2 NDUFB8 NDUFC2 NDUFS4 NDUFV1 NECAB2 NEDD8 NEGR1 NENF NINJ1 NIPA2 NIT1 NMB NME1-NME2 NME2 NMRK1 NRSN2 NSDHL NSMAF NUBP2 NUDT22 OGFOD2 OR51E2 ORMDL2 OS9 OSCP1 OTOS OXSM PAFAH1B3 PAPOLA PCDHA6 PCDHGA10 PCP4 PCSK1N PDCD2 PDE12 PDLIM3 PDZD11 PDZD4 PEMT PEX11A PEX11B PFDN1 PFDN2 PFDN5 PFN2 PGAP3 PGP PHPT1 PIH1D1 PINK1 PIP4P2 PIP5K1A PITRM1 PKIA PLAAT3 PLD3 PLK3 PLPPR2 PLTP PMAIP1 PNMT PODNL1 POLR2L POMT1 POP4 POP5 PPCS PPIB PPIE PPIL2 PPP1R1A PPP2CB PPP2R3C PPP2R5B PQBP1 PRDX4 PRDX5 PRELID2 PRKAB1 PRKAG1 PRR13 PRR18 PSAP PSEN1 PSEN2 PSMA6 PSMA7 PSMB10 PSMD14 PTCHD4 PTGDS PTPRN PYGB RAB1A RAB1B RAB2A RAB32 RAB33A RAB35 RAB3A RAB4B RAB5C RABAC1 RABGEF1 RAD21 RAMAC RANBP3 RASGRF1 RBFOX2 RBP7 RCAN1 RCAN2 REEP1 REEP5 RELL2 REM2 RER1 RETREG2 RFC2 RFXANK RHOBTB3 RHOC RHOU RIT2 RMDN1 RMDN3 RND3 RNF13 RNF14 RNF180 RNF181 RNF187 RNF41 ROMO1 RPL23 RPL26L1 RPL29 RPL31 RPL34 RPL37A RPS15 RPS19 RPS2 RPS27L RPS6KB2 RPS9 RPUSD3 RSRP1 RTF2 RTN1 RWDD2A S100A16 S100A6 SAC3D1 SAMM50 SAT1 SAT2 SCAMP3 SCG2 SCN3B SCOC SCP2 SDF2 SDHD SDR39U1 SEC11C SEC14L2 SERPINB8 SESN2 SFXN1 SFXN3 SGCE SGMS1 SH3GLB2 SH3YL1 SHC2 SHMT2 SLAIN1 SLC18B1 SLC1A4 SLC25A14 SLC25A25 SLC25A3 SLC25A4 SLC25A42 SLC25A51 SLC25A6 SLC2A8 SLC41A2 SLC43A2 SLC52A2 SLC6A15 SLC6A17 SLC71A2 SLC7A4 SLITRK3 SMAP2 SMARCD3 SMDT1 SMIM19 SMIM26 SMIM7 SMPD1 SNAP47 SNCB SNF8 SNRPN SNU13 SNURF SNX10 SNX27 SNX32 SPAG16 SPG21 SPOCK1 SPP1 SQSTM1 SRC SRD5A1 SSNA1 SSR4 ST7 ST8SIA4 STAT3 STMN4 STRAP STRBP STRN4 STX12 STXBP1 SUCLG1 SYP SYS1 SYT5 TAF10 TAF5L TAP1 TCEA2 TCEAL1 TCEAL5 TCF25 TES TESC TESK1 TEX264 TFDP2 TIMM50 TIMM8B TIMP1 TIPE3 TM2D1 TM2D2 TM7SF2 TMED2 TMEM11 TMEM117 TMEM128 TMEM130 TMEM158 TMEM196 TMEM198 TMEM222 TMEM253 TMEM255B TMEM256 TMEM38A TMEM38B TMEM42 TMEM53 TMEM59 TMUB1 TMUB2 TNFRSF1A TNFSF9 TNRC6B TOLLIP TOR1A TPRN TRA2B TRAPPC1 TRAPPC9 TRIB3 TRMO TRMT1 TRNAU1AP TSC22D3 TSEN34 TSN TSNAX TSNAXIP1 TSPAN10 TSPAN11 TSPAN13 TTC1 TUBA1C TUBA8 TUBB4A UBA52 UBTD1 UBXN6 ULBP2 UNC50 UPP1 USE1 USP11 USP33 UXT VAMP5 VAPA VAT1 VDAC1 VDAC3 VPS29 VPS53 WASHC3 WDR45B WHR1 WNK2 WSB2 YBEY YBX3 YIF1A YIPF2 YKT6 YPEL5 ZCCHC10 ZKSCAN4 ZKSCAN7 ZMYND12 ZNF124 ZNF224 ZNF33B ZNF585A ZNF609 ZNF71 ZNF737 ZNF738 ZNF81 ZNF836 ZNF93 ZNG1A ZNHIT3 ZYX
Column: NIHMS927122-supplement-2.xlsx-M67_sym_csv-Unnamed_2

Paper: PMC6093816
